Paper: PMC12765058
Source: Rummagene, which extracts columns of genes from supplementary tables. Genes are given as human symbols even where the study used another organism, and not in the table's order.

Column: mmc1.docx-2-Gene_name
Genes (9): ACSL6, AQP7, CAT, IL10, IL18, IL4, RBP7, ROS1, SOD1
